Paper: PMC8554121
Source: Rummagene, which extracts columns of genes from supplementary tables. Genes are given as human symbols even where the study used another organism, and not in the table's order.

Column: DataSheet4.DOCX-0-GeneName
Caption: Click here for additional data file
Genes (85): PDE4D PDE7B XPO5 EXOSC9 PRKCA BRF1 CEMIP FHIP2A SKA3 KIDINS220 RAB2A HP1BP3 NSUN2 GUCY1A2 GLG1 FBXL5 WNK1 THSD1 HYCC1 HERC4 MAMLD1 TBC1D12 CCDC91 GK5 MID1 HSDL2 DDX21 IRAK3 ACAP2 FAF1 ZNF292 MEDAG GXYLT2 MROH1 SETBP1 MMP1 SOD2 STK40 DOCK4 TTC7A INTS13 MCTP2 FTO EML1 APBB2 UCK2 TDRD3 COG5 NSD1 WDR20 FNDC3B NPLOC4 TEX10 LRBA GLIS3 TCF12 USP54 AFG3L2 CNST USP48 OGDH ZNF827 MTHFD2L UHRF2 HIBADH GTPBP10 NAA35 DLG1 BNC2 CAPRIN1 SPTAN1 JCAD TUT7 PHC3 DCAF7 GPATCH2 TBC1D4 UBA2 PDE3B MAML2 CBFB RABGAP1 ABL2 PHF20 SEC62
